Source: Rummagene, which extracts columns of genes from supplementary tables. Genes are given as human symbols even where the study used another organism, and not in the table's order.

Genes (2167): AAK1, AATF, ABCA1, ABCA3, ABCC1, ABCC4, ABCC5, ABCC9, ABCD2, ABCD4, ABCE1, ABCG1, ABHD3, ABHD6, ABLIM1, ABR, ABTB2, ACACB, ACAD10, ACAP2, ACAP3, ACBD3, ACER3, ACKR3, ACO2, ACOT11, ACP6, ACSBG1, ACSL3, ACSS1, ACTB, ACTN2, ACTR3B, ACVR2A, ACVR2B, ACYP2, ADAM10, ADAM12, ADAM22, ADAM9, ADAMTS17, ADAMTS3, ADAMTS9, ADAMTSL1, ADAMTSL3, ADARB2, ADCY2, ADCY8, ADCY9, ADD1, ADD2, ADD3, ADGRA1, ADGRA3, ADGRB1, ADGRB3, ADGRE5, ADGRG1, ADGRV1, ADH5, ADHFE1, ADNP2, ADORA2B, ADRA1A, AFAP1, AFDN, AFF3, AFG1L, AGAP1, AGAP3, AGBL4, AGL, AGO3, AGPAT4, AGT, AHCYL1, AHCYL2, AHI1, AHNAK, AIF1L, AIG1, AK3, AK5, AKAP12, AKAP6, AKAP7, ALCAM, ALDH1A1, ALDH1L1, ALDH7A1, ALG5, AMBRA1, AMER2, AMOT, AMOTL1, AMZ1, ANAPC16, ANGEL1, ANGPT1, ANGPTL2, ANGPTL4, ANK2, ANK3, ANKDD1A, ANKFN1, ANKH, ANKIB1, ANKRD10, ANKRD12, ANKRD37, ANKS1B, ANO10, ANO2, ANO4, ANO5, ANOS1, ANTXR1, ANTXR2, AP3D1, APBB2, APC, APCDD1, APOE, APPL1, AQP4, ARAP2, ARFGEF2, ARHGAP12, ARHGAP21, ARHGAP26, ARHGAP31, ARHGAP35, ARHGAP42, ARHGAP5, ARHGEF10L, ARHGEF12, ARHGEF17, ARHGEF2, ARHGEF26, ARHGEF3, ARHGEF4, ARHGEF6, ARHGEF7, ARID1A, ARID2, ARID3A, ARID4B, ARK2C, ARL15, ARMC2, ARMC8, ARMCX4, ARMH4, ARNT2, ARPP21, ARSB, ASAP3, ASCL1, ASIC1, ASPH, ASPNAT, ASTN2, ASXL3, ATAD2, ATCAY, ATE1, ATF3, ATF7IP, ATG10, ATG14, ATG2B, ATOH8, ATP11A, ATP13A4, ATP1A1, ATP1A2, ATP1B2, ATP1B3, ATP2B4, ATP2C2, ATP6AP2, ATP8A1, ATP9A, ATPSCKMT, ATR, ATRNL1, ATXN1, ATXN2, AUTS2, AVEN, B2M, B3GALT5, B3GAT2, B4GALT5, B4GALT6, BAALC, BACH1, BACH2, BAG3, BAHCC1, BAIAP3, BAZ1A, BAZ2B, BBOX1, BBS2, BCAN, BCAR1, BCAR3, BCAS3, BCHE, BCKDHB, BCL11B, BCL2, BCL7A, BCL9, BEND7, BEST3, BICRAL, BID, BIRC2, BIRC6, BLTP3A, BMAL1, BMERB1, BMP2K, BMPR1A, BMPR1B, BOC, BPTF, BRD1, BRD7, BRINP1, BRINP3, BRIP1, BRSK2, BRWD1, BSDC1, BTBD2, BTF3L4, BTG1, BTG2, BTRC, C10orf90, C11orf58, C12orf76, C1QL1, C1orf198, C2orf68, C2orf72, C6orf118, C8orf34, CA12, CAAP1, CABIN1, CACHD1, CACNA1A, CACNA1C, CACNB2, CACNG4, CACNG8, CADM1, CADM4, CADPS, CADPS2, CALM1, CALN1, CAMK1D, CAMK2B, CAMK2G, CAMK4, CAMSAP1, CAMTA1, CAPN2, CAPRIN1, CARMIL1, CASP9, CAST, CASTOR2, CBFA2T2, CBFB, CBLB, CBR4, CBX1, CBX3, CBX5, CC2D1A, CCAR1, CCDC138, CCDC14, CCDC146, CCDC178, CCDC200, CCDC6, CCDC80, CCDC92, CCND1, CCND2, CCND3, CCNY, CCS, CCSER2, CD38, CD44, CD81, CD82, CD9, CD99, CDC14A, CDC37, CDC42BPA, CDC42EP4, CDH11, CDH12, CDH13, CDH4, CDK13, CDK17, CDK19, CDK6, CDK8, CDKAL1, CDKL1, CDKL5, CDKN1C, CDON, CDS2, CDYL, CECR2, CELF5, CENPP, CENPV, CEP112, CEP120, CEP152, CEP295, CEP350, CEP57, CEP68, CEP78, CEP83, CEP85L, CERS5, CFAP221, CFAP54, CFDP1, CGNL1, CHCHD3, CHCHD6, CHD3, CHD7, CHD9, CHIC2, CHKA, CHL1, CHMP4B, CHPT1, CHST10, CHST11, CHST9, CHSY3, CLASP2, CLIP1, CLIP2, CLIP4, CLMB, CLSTN1, CLSTN2, CLTCL1, CLU, CLVS1, CLVS2, CMTM4, CMYA5, CNIH3, CNKSR2, CNN3, CNNM2, CNOT1, CNOT6, CNTFR, CNTN1, CNTN3, CNTN4, CNTNAP3B, CNTRL, COA1, COBL, COL11A1, COL16A1, COL20A1, COL21A1, COL22A1, COL23A1, COL27A1, COL28A1, COL4A1, COL4A2, COL4A5, COL5A3, COL9A1, COLEC12, COLGALT2, COPG2, COQ8A, CORO1C, CORO2B, CPE, CPEB2, CPEB4, CPNE5, CPNE8, CPQ, CPSF6, CRB1, CRB2, CREB5, CREM, CRIM1, CRK, CRMP1, CRPPA, CRY1, CRY2, CRYAB, CRYL1, CSF1, CSGALNACT1, CSMD1, CSMD2, CSMD3, CSNK1E, CSNK2A1, CSPG4, CSRP1, CST3, CSTF3, CTCF, CTDSPL, CTH, CTNNA2, CTNND2, CTPS2, CTXND1, CUEDC1, CUX1, CXADR, CYP7B1, CYRIA, CYSTM1, CYTH1, CYYR1, D2HGDH, DAAM1, DAAM2, DAB1, DAB2IP, DACH1, DAG1, DAP3, DBX2, DCC, DCLK1, DCLK2, DCP2, DDAH1, DDIT4, DDR1, DDR2, DDX1, DDX18, DDX3X, DEK, DENND2B, DENND6A, DGCR2, DGKB, DGKG, DGKH, DGKI, DGLUCY, DHFR, DHRS3, DHRSX, DHX57, DIAPH3, DIDO1, DIO2, DIP2B, DIP2C, DIPK1A, DIPK1C, DIPK2A, DIRAS2, DISC1, DKK3, DLC1, DLG2, DLG5, DLGAP1, DLGAP4, DLL1, DLL3, DNAAF9, DNAH11, DNAH7, DNAJB1, DNAJC1, DNAJC24, DNER, DNHD1, DNM3, DNMBP, DOCK10, DOCK3, DOCK7, DOCK9, DOK5, DOT1L, DPF3, DPP10, DPP6, DPY19L1, DPYSL2, DPYSL5, DRC11, DSCAM, DSCAML1, DSE, DSEL, DST, DTNA, DTNB, DTNBP1, DTX1, DTX4, DUSP10, DYNC2H1, E2F3, E2F5, EAF2, ECE1, EDA, EDEM3, EDNRB, EEF2, EEPD1, EFCAB11, EFCAB7, EFEMP1, EFHC1, EFHC2, EFHD1, EFNA5, EFNB2, EFR3B, EFS, EGFR, EGLN1, EGR1, EHBP1, EHMT2, EID1, EIF3B, EIF4B, EIF4E, EIF4G3, EIF5B, ELAVL1, ELAVL2, ELAVL4, ELF1, ELFN2, ELL2, ELMO1, ELN, ELOVL2, ELOVL5, ELP2, ELP4, EMC2, EMID1, EMILIN3, EML5, EML6, EMSY, ENOX1, ENTREP1, EP300, EPB41, EPB41L3, EPC1, EPC2, EPHA3, EPHA5, EPHB1, EPHB2, EPN2, EPS15, EPS15L1, EPS8, ERBB4, ERC2, ERCC3, ERGIC1, ESRRG, ESYT2, ETV1, ETV5, EVA1C, EVI5L, EVL, EXOC1, EXOC6, EXOC7, EXPH5, EXT1, EZH2, EZR, F3, FADS2, FAM107A, FAM110B, FAM120B, FAM13A, FAM13C, FAM162A, FAM171A1, FAM171B, FAM184A, FAM193B, FAM219A, FAM222A, FAM76B, FANCC, FARP1, FAT1, FAT3, FAT4, FAXC, FAXDC2, FBLN1, FBN2, FBN3, FBXL18, FBXL20, FBXL7, FBXO11, FBXO21, FBXW8, FCHO2, FCHSD2, FDFT1, FDPS, FER, FERMT1, FERMT2, FEZ1, FEZ2, FGD1, FGD3, FGD4, FGF1, FGF13, FGF14, FGF2, FGFR1, FGFR2, FGFR3, FGGY, FHIT, FHL1, FHOD3, FJX1, FKBP5, FLRT2, FMN2, FMNL2, FMNL3, FN1, FNBP1, FNBP4, FNDC3A, FOS, FOSL2, FOXG1, FOXN2, FOXO1, FOXP2, FOXP4, FRMD4A, FRMD5, FRMPD1, FRMPD2, FRMPD3, FRY, FRYL, FSTL1, FSTL5, FUS, FUT8, FUT9, FYB2, FYCO1, FYN, GAB1, GAB2, GABARAPL1, GABBR1, GABBR2, GABPB1, GABRB1, GABRG1, GAD1, GADD45B, GALK2, GALNT10, GALNT13, GALNT16, GALNT18, GAN, GAREM1, GARNL3, GAS1, GASK1B, GATAD2B, GATM, GBE1, GBF1, GCNT2, GDAP1, GDPD2, GEM, GFAP, GGT7, GINS3, GIT2, GJA1, GJC1, GLCCI1, GLDC, GLG1, GLI3, GLIS3, GLS, GLUD1, GLUL, GLYATL2, GLYR1, GMCL1, GMDS, GMEB1, GMPR, GNA12, GNA14, GNAI1, GNAO1, GNAQ, GNB4, GNG12, GNG4, GNG7, GOLGA7B, GPAM, GPBP1, GPBP1L1, GPC4, GPC5, GPC6, GPD2, GPHN, GPI, GPM6A, GPM6B, GPR137C, GPR173, GPR75-ASB3, GPT2, GRAMD1B, GRAMD1C, GRAMD2B, GRB2, GREB1, GRIA1, GRIA2, GRIA3, GRIA4, GRIK1, GRIK2, GRIK3, GRM3, GRM5, GSE1, GSK3B, GTF2I, GTPBP6, GYG2, H1-0, H2AC6, H2BC18, H2BC21, HABP4, HAPLN1, HDAC4, HDAC9, HEATR1, HECTD2, HECTD4, HEG1, HEPACAM, HEPH, HEPN1, HERPUD2, HES1, HES4, HES5, HES6, HFM1, HHIP, HIC2, HIF1AN, HIF3A, HIP1, HIP1R, HIPK2, HIVEP1, HIVEP2, HIVEP3, HK1, HM13, HMGA2, HMGB1, HMGCR, HMGCS1, HMGN1, HNRNPC, HNRNPDL, HNRNPH1, HNRNPH3, HNRNPM, HNRNPR, HOOK3, HOPX, HS2ST1, HS3ST4, HS6ST2, HS6ST3, HSD17B12, HSDL2, HSP90AA1, HSPA4L, HSPA5, HSPA8, HSPA9, HSPB1, HSPB8, HSPD1, HSPH1, HTRA1, IBTK, ID1, ID2, ID4, IDH2, IDI1, IFFO2, IFRD1, IFT140, IFT81, IGF1R, IGF2BP3, IGF2R, IGFBP5, IGSF11, IGSF21, IGSF9B, IKBIP, IL17D, IL17RD, IL1RAPL1, IL33, ILDR2, ILF3, ILKAP, IMMP2L, ING4, INPP4B, INPPL1, INSIG1, INSR, INTS12, INTU, IP6K1, IP6K2, IPMK, IPO9, IQCJ-SCHIP1, IQGAP2, IQSEC1, IRS2, ITGA6, ITGB4, ITGB5, ITGB8, ITM2B, ITM2C, ITPKB, ITPR1, ITPR2, IVD, JADE3, JAK1, JAKMIP2, JAM2, JAM3, JARID2, JAZF1, JDP2, JMJD1C, JUN, JUNB, KALRN, KANK1, KANK2, KANSL1, KANSL1L, KANTR, KAT2A, KAT2B, KAT6B, KAZN, KCND2, KCND3, KCNH5, KCNH7, KCNH8, KCNIP3, KCNIP4, KCNJ6, KCNK10, KCNMA1, KCNMB4, KCNN2, KCNN3, KCNQ1, KCNQ2, KCNQ3, KCNQ5, KCTD1, KCTD8, KDM1A, KDM2A, KDM3B, KDM4B, KDM4C, KDM5B, KDM7A, KHDRBS3, KIAA0319, KIAA0930, KIAA1217, KIAA1549, KIAA1671, KIAA1958, KIF1A, KIF1B, KIF21B, KIF26B, KIF2A, KIF6, KIRREL3, KIZ, KLF12, KLF13, KLF7, KLF9, KLHDC10, KLHDC4, KLHDC8A, KLHL13, KLHL2, KLHL25, KLHL32, KLHL4, KLHL7, KNDC1, KPNA1, KTN1, L3MBTL4, LAMA1, LAMA4, LAMA5, LAMP1, LAMP2, LARGE1, LARS1, LCORL, LDB2, LDLR, LDLRAD3, LDLRAD4, LENG8, LEPROTL1, LFNG, LGALS3, LGI1, LGR4, LGR6, LHFPL3, LHFPL4, LHFPL6, LHPP, LIFR, LIMA1, LIMCH1, LIMD1, LIMS1, LINGO1, LINGO2, LIPG, LITAF, LIX1, LMF1, LMNA, LMO4, LNPEP, LPAR1, LPCAT1, LPIN2, LPP, LRFN2, LRIG1, LRP1, LRP4, LRP5, LRRC37A3, LRRC3B, LRRC4B, LRRC7, LRRC8A, LRRK2, LRRN1, LRRTM3, LSAMP, LSS, LTBP1, LUC7L, LUZP1, LYN, MACF1, MACROH2A2, MAD1L1, MAGI1, MAGI2, MAGI3, MAML2, MAML3, MAMLD1, MAN1A1, MAN1A2, MAN2A1, MAOA, MAP1A, MAP1B, MAP2, MAP3K1, MAP3K13, MAP3K3, MAP3K4, MAP3K5, MAP4, MAP4K3, MAP4K4, MAP4K5, MAP7, MAPK4, MAPRE2, MAPT, MARCHF1, MARCKS, MARCKSL1, MARK3, MASP1, MAST1, MAST2, MAST4, MAT2A, MBD5, MBOAT2, MBP, MBTD1, MBTPS1, MCF2L, MCL1, MCM3AP, MCPH1, MDFIC, MDGA2, ME2, MED1, MED12L, MED27, MED28, MED4, MEF2C, MEGF10, MEGF11, MEGF9, MEIS1, MEIS3, MERTK, MEST, METTL25, METTL8, MFAP3L, MFF, MFGE8, MFHAS1, MGAT4C, MGAT5, MGLL, MGMT, MGST1, MGST3, MIA3, MICU1, MICU3, MIDN, MIPOL1, MKRN3, MLC1, MLXIP, MMD2, MMP14, MMP16, MMP2, MMP28, MNAT1, MOB3B, MOK, MORC2, MOSMO, MPC1, MPPE1, MPPED2, MRAS, MRC2, MRPL42, MRPL48, MRTFA, MSH2, MSI2, MSRA, MT-ATP6, MT-CO1, MT-CO2, MT-CO3, MT-CYB, MT-ND1, MT-ND2, MT-ND3, MT-ND4, MT-ND4L, MT-ND5, MT3, MTCH1, MTCH2, MTCL2, MTIF3, MTM1, MTMR10, MTMR2, MTSS1, MVD, MXD1, MXI1, MYO16, MYO5A, MYO5C, MYO6, MYO9B, MYOM1, MYORG, MYT1, N4BP2, N4BP2L1, NAA16, NAA38, NACC2, NADK2, NAIP, NALCN, NALF1, NAMPT, NAPA, NARS2, NASP, NAV1, NAV2, NAV3, NBPF19, NBPF9, NCALD, NCAM1, NCAN, NCK1, NCK2, NCKAP1, NCKAP5, NCOA3, NCOR2, NDRG2, NDRG4, NDUFA10, NDUFAF2, NDUFAF6, NEBL, NECTIN2, NECTIN3, NEDD9, NEGR1, NEK1, NEK11, NEK6, NELFA, NELL1, NELL2, NEO1, NETO1, NETO2, NEURL1B, NF2, NFATC3, NFE2L2, NFIA, NFIX, NFKB1, NFX1, NHERF1, NHSL1, NID1, NIN, NIPA1, NIPBL, NKAIN1, NKAIN2, NKAIN3, NKAIN4, NKD1, NLGN1, NLGN2, NLGN4X, NLGN4Y, NMD3, NMNAT2, NMNAT3, NMT2, NOL4, NOL9, NOS1AP, NOTCH1, NOTCH3, NOVA1, NOVA2, NPAS2, NPAS3, NPL, NPNT, NPTXR, NR1D2, NR2C2, NR3C2, NR4A1, NR4A2, NR4A3, NRBP2, NREP, NRG1, NRG3, NRP1, NRP2, NRXN1, NRXN2, NRXN3, NSD2, NSF, NSMCE1, NSUN6, NSUN7, NTM, NTN1, NTNG1, NTRK2, NUDT4, NUMA1, NUP160, NUP210, NUP35, NXPH1, OAT, ODC1, OGFRL1, OGT, OLFM2, OLIG1, OLIG2, OPA1, OPCML, OPHN1, OSBP, OSBPL3, OSBPL6, OSBPL9, OSGIN2, P2RX7, P2RY1, PACRG, PAG1, PAIP2, PAK3, PAK5, PAM, PAPLN, PAPOLA, PARD3B, PAX6, PBRM1, PBXIP1, PCDH11X, PCDH15, PCDH7, PCDH9, PCGF3, PCGF5, PCM1, PCMTD1, PCMTD2, PCNX2, PCSK5, PCSK6, PCYOX1, PDCD4, PDCD6IP, PDE10A, PDE1C, PDE3A, PDE4B, PDE4DIP, PDE7B, PDE8A, PDE9A, PDGFC, PDGFD, PDGFRA, PDGFRB, PDIA5, PDK4, PDLIM3, PDS5B, PDZRN3, PEA15, PEAK1, PEBP1, PEG10, PER1, PFKFB3, PFKP, PGCKA1, PGD, PGM2L1, PHACTR2, PHACTR3, PHACTR4, PHC2, PHC3, PHF14, PHF21A, PHF21B, PHF3, PHF8, PHIP, PHKA1, PHKB, PHLDA1, PHLDB1, PHLDB2, PHYHIPL, PI4KA, PIBF1, PID1, PIGL, PIGN, PIK3C2B, PIK3CB, PIN4, PIP4K2A, PIP4K2B, PITPNA, PITPNC1, PITPNM2, PJA2, PKD1, PKD2, PKP4, PLCE1, PLCG1, PLCG2, PLCH1, PLCL1, PLCL2, PLD5, PLEC, PLEKHA2, PLEKHA6, PLEKHA7, PLEKHG1, PLEKHG3, PLEKHH2, PLIN5, PLPP1, PLPP3, PLPPR1, PLPPR4, PLS3, PLSCR4, PLXDC2, PLXNA4, PLXNB2, PLXNC1, PMEPA1, PMP2, PMP22, PNRC1, PODXL2, POFUT1, POGLUT1, POLD3, POLR1A, POLR2F, POMT2, PON2, POU3F3, POU6F2, PPARGC1A, PPCDC, PPFIA1, PPFIA2, PPIA, PPM1E, PPM1K, PPP1CB, PPP1R3C, PPP2R1B, PPP2R2B, PPP2R2C, PPP2R5A, PPP2R5E, PPP4R1, PPP6C, PPWD1, PRAG1, PRDM16, PRDM2, PRDM5, PREP, PREX1, PREX2, PRICKLE2, PRIMPOL, PRKAG2, PRKAR1B, PRKCZ, PRKD1, PRKG1, PRKN, PRMT9, PRNP, PROM1, PROX1, PRPF40B, PRR5, PRR5L, PRRC2A, PRRC2B, PRRX1, PRTG, PSAP, PSAT1, PSD2, PSD3, PSMG4, PTGFRN, PTMA, PTN, PTP4A1, PTPN14, PTPN21, PTPRA, PTPRD, PTPRE, PTPRF, PTPRK, PTPRM, PTPRN2, PTPRO, PTPRS, PTPRT, PTPRZ1, PTRH2, PTTG1IP, PUM1, PUM2, PXK, PYGB, PYGO1, QKI, QRICH1, QSER1, QTMAN, RAB11FIP2, RAB2A, RAB30, RAB31, RAB3IP, RAB6B, RAB8B, RADIL, RAF1, RAI1, RAI14, RALGAPA2, RALGPS1, RALYL, RANBP2, RANBP3L, RAP1A, RAP1B, RAPGEF1, RAPGEF4, RARRES2, RASA1, RASA3, RASGRP1, RASSF2, RASSF8, RAVER2, RB1CC1, RBFOX2, RBM17, RBM33, RBM4, RBM6, RBMS3, RBPJ, RC3H2, RCBTB1, RCC2, RCOR2, RDX, REPS1, REPS2, RERE, RETREG1, RETREG3, REV3L, RFTN2, RFX4, RFX7, RGCC, RGL1, RGMA, RGN, RGS17, RGS20, RGS6, RHBDL3, RHEB, RHOBTB3, RHOJ, RHOT1, RHPN1, RHPN2, RICTOR, RIMKLB, RIN2, RIPK2, RIPOR2, RIT2, RNF10, RNF103-CHMP3, RNF13, RNF130, RNF144A, RNF150, RNF180, RNF182, RNF19A, RNF213, RNF216, RNF4, ROBO2, ROR1, RORA, RORB, RP9, RPAIN, RPL10, RPL10A, RPL13, RPL13A, RPL21, RPL24, RPL28, RPL3, RPL34, RPL35A, RPL37, RPL6, RPLP0, RPLP2, RPRD1A, RPS11, RPS19, RPS25, RPS27L, RPS29, RPS3, RPS6KA5, RPS6KB1, RPS8, RPTOR, RREB1, RRP15, RSBN1L, RTN1, RTN3, RTN4RL1, RUBCNL, RUFY3, RUNX1T1, RYR3, S100B, S1PR1, SAFB, SAMD4A, SARAF, SARM1, SASH1, SAT1, SBK1, SBNO1, SCAF11, SCAPER, SCARA3, SCD, SCD5, SCFD2, SCG3, SCLT1, SCN1A, SCN3A, SCN8A, SDC2, SDCBP, SDK1, SDK2, SEC14L1, SEC22A, SEC31A, SEC62, SEC63, SECISBP2, SEL1L3, SEMA3A, SEMA3C, SEMA4B, SEMA4D, SEMA5A, SEMA5B, SEMA6A, SEMA6B, SEMA6D, SENP7, SERINC5, SERPINE2, SERPINI2, SESN3, SET, SETBP1, SETD3, SETD5, SEZ6, SEZ6L, SF3B1, SFMBT2, SFPQ, SFSWAP, SFXN5, SGCD, SGCZ, SGIP1, SGK1, SGK3, SGMS1, SH3BP4, SH3D19, SH3GL2, SH3KBP1, SH3PXD2B, SH3RF3, SHC3, SHD, SHISA6, SHISA9, SHLD1, SHLD2, SHROOM3, SHROOM4, SHTN1, SIAH1, SIK2, SINHCAF, SIPA1L2, SIRPA, SKA2, SLAIN1, SLC12A6, SLC15A2, SLC16A7, SLC16A9, SLC1A2, SLC1A3, SLC1A4, SLC22A23, SLC22A3, SLC24A3, SLC25A18, SLC25A33, SLC25A43, SLC25A48, SLC2A13, SLC2A3, SLC30A10, SLC35E3, SLC37A3, SLC38A6, SLC38A9, SLC39A11, SLC39A12, SLC3A2, SLC44A1, SLC44A3, SLC4A4, SLC4A7, SLC6A1, SLC6A11, SLC6A8, SLC7A11, SLC8A3, SLC9A6, SLC9A9, SLCO1C1, SLF2, SLIT1, SMARCA1, SMARCAD1, SMARCC1, SMOC1, SMURF2, SMYD3, SNAP91, SNTA1, SNTG1, SNX31, SNX7, SOAT1, SON, SORBS1, SORBS2, SORCS2, SORCS3, SORL1, SOS1, SOS2, SOX13, SOX21, SOX4, SOX5, SOX6, SOX8, SOX9, SPAG16, SPAG9, SPARCL1, SPAST, SPATS2L, SPEN, SPG11, SPIDR, SPIRE1, SPOCK1, SPOCK2, SPON1, SPRED2, SPRING1, SPSB4, SPTAN1, SPTBN1, SPTLC2, SQSTM1, SRGAP2, SRGAP2B, SRGAP2C, SRGAP3, SRI, SRRM3, SRSF10, SRSF11, SRSF7, SSBP2, SSBP3, SSH2, SSPN, SSR1, ST3GAL1, ST3GAL4, ST3GAL5, ST3GAL6, ST6GAL1, ST6GAL2, ST6GALNAC3, ST6GALNAC5, ST7, ST7L, STAG1, STARD13, STARD9, STAT5B, STIM1, STK17A, STK17B, STK24, STON2, STOX1, STPG2, STRIP2, STX6, STX8, STXBP4, STXBP5, STXBP5L, SUB1, SUFU, SULF2, SUPT16H, SUPT20H, SUPT3H, SWAP70, SWT1, SYAP1, SYBU, SYCP2, SYNCRIP, SYNDIG1, SYNE2, SYNRG, SYPL1, SYT1, SYT11, SYT17, TAB2, TACC1, TACC2, TAF15, TAF3, TAF4, TAFA1, TAFA5, TAGLN3, TANC1, TANGO6, TANK, TBC1D1, TBC1D10A, TBC1D14, TBC1D2B, TBL1X, TBL1XR1, TC2N, TCAF1, TCF12, TCF20, TCF3, TCF4, TCF7L2, TECPR2, TENM2, TENM4, TERF2IP, TESK2, TET3, TFCP2, TFDP2, TFPI, TFRC, TGFB2, TGFBR3, TGIF1, THBS2, THRB, TIAL1, TIAM1, TIAM2, TIMP3, TIPARP, TJP1, TLE1, TLE3, TLE4, TLK1, TLK2, TLN2, TMBIM6, TMCC3, TMED10, TMEM106B, TMEM108, TMEM117, TMEM131, TMEM131L, TMEM132B, TMEM132C, TMEM132D, TMEM163, TMEM164, TMEM181, TMEM196, TMEM232, TMEM259, TMEM39A, TMEM47, TMEM51, TMLHE, TMOD3, TMPO, TMSB10, TMT1A, TMTC1, TMTC2, TNC, TNFRSF19, TNIK, TNK2, TNR, TNRC6A, TNRC6B, TNRC6C, TNS1, TNS3, TOB2, TOM1L2, TOX3, TPCN1, TPD52, TPM1, TPP2, TPTEP2-CSNK1E, TRA2A, TRAF3, TRAF4, TRANK1, TRERF1, TRIL, TRIM24, TRIM27, TRIO, TRIT1, TRMT9B, TRPM3, TRPS1, TSC22D2, TSC22D4, TSPAN11, TSPAN14, TSPAN15, TSPAN18, TSPAN5, TSPAN9, TTC19, TTC27, TTC3, TTC33, TTC7B, TTLL7, TTPA, TTYH1, TTYH2, TTYH3, TUBB2A, TUBB2B, TUBGCP3, TULP4, TXLNG, TYRO3, UBAP1, UBC, UBE2B, UBE2E3, UBE2G1, UBE2L3, UBE2O, UBE3C, UBR1, UBR5, UBTD1, UBTD2, UBTF, UBXN2A, UBXN4, UCHL3, UGDH, UGP2, ULK4, UNC5D, UNK, UPF3A, UPP2, USP10, USP3, USP36, USP4, USP43, USP53, USP7, UST, UTP23, UTP6, UTY, VANGL1, VASH1, VAT1L, VAV3, VCAM1, VCAN, VCL, VEGFA, VEGFC, VEPH1, VEZF1, VGLL4, VIM, VIPR2, VPS13B, VPS50, VPS51, VSTM4, WASF3, WASHC1, WBP2, WBP4, WDFY2, WDR33, WDR49, WDR70, WEE1, WFS1, WHRN, WIPF2, WIPF3, WLS, WNK2, WNK3, WNT3, WRN, WRNIP1, WSB1, WSCD1, WWC1, WWTR1, XKR4, XKR6, XPC, XPO4, XPO5, XPR1, XYLT1, YAP1, YBX3, YIPF4, YLPM1, YPEL1, YPEL3, YTHDF2, YWHAZ, YY1, ZBED5, ZBTB16, ZBTB17, ZBTB20, ZBTB44, ZBTB7C, ZC3H12C, ZC3H7A, ZC4H2, ZCCHC24, ZCCHC7, ZEB1, ZEB2, ZFAND5, ZFP14, ZFP36L1, ZFP36L2, ZFYVE21, ZFYVE28, ZFYVE9, ZHX2, ZHX3, ZIC1, ZKSCAN1, ZMAT1, ZMIZ1, ZMYM2, ZMYM4, ZNF121, ZNF124, ZNF138, ZNF141, ZNF143, ZNF146, ZNF195, ZNF207, ZNF235, ZNF253, ZNF254, ZNF292, ZNF3, ZNF331, ZNF337, ZNF362, ZNF397, ZNF423, ZNF431, ZNF462, ZNF521, ZNF562, ZNF566, ZNF577, ZNF592, ZNF638, ZNF652, ZNF66, ZNF680, ZNF69, ZNF704, ZNF782, ZNF789, ZNF804B, ZNF814, ZNF821, ZNF827, ZNF91, ZNG1E, ZNG1F, ZNHIT6, ZNRF1, ZNRF3, ZSWIM5, ZSWIM6
Column: 41467_2022_34975_MOESM4_ESM.xlsx-Supplementary_Data_7-Unnamed_4
Caption: resolve cell type diversity during human prenatal gliogenesis, we generated a snRNA-seq dataset from **1**  Supplementary Data 1-11

Genes (679): AASS, ABAT, ABI1, ACAP3, ACSL3, ACSS1, ACSS3, ACTN2, ACTR3B, ADAMTS6, ADGRA1, ADGRA3, ADGRG1, ADGRV1, ADK, AFF1, AGAP1, AGO2, AGO3, AHCYL1, AHI1, AIF1L, AK4, AKAP12, AKAP13, ALDH1L1, ALDH7A1, AMZ1, ANGEL1, ANKFN1, ANKRD10, ANKRD6, ANO6, AOPEP, AP3B1, APBB2, APC, AQP4, ARAP2, ARHGAP12, ARHGAP24, ARHGAP31, ARHGAP42, ARHGEF26, ARHGEF6, ARID2, ASAP1, ASCL1, ATF7IP, ATOH8, ATP10D, ATP13A4, ATP1A2, ATP2B4, ATP2C2, ATP9B, ATR, B3GALNT2, B3GLCT, BARD1, BAZ1A, BAZ2B, BBX, BCAN, BCHE, BCL6, BCR, BEND7, BICC1, BMP7, BMPR1A, BMPR1B, BOC, BRCA1, BRINP3, BRWD1, BTG2, C10orf90, CA12, CA8, CACHD1, CACNA1A, CAMK2D, CAMKMT, CARMIL1, CASP9, CAST, CBFB, CCDC178, CCND1, CCND2, CD82, CDC14A, CDC14B, CDCA7L, CDH20, CDK6, CDON, CDYL, CECR2, CELSR1, CENPP, CEP83, CFAP44, CHD2, CHD6, CHD7, CHD9, CHIC2, CHST11, CHST3, CHST9, CKB, CLIP2, CMSS1, CNIH3, CNKSR3, CNTLN, COA1, COL11A1, COL27A1, COL4A5, COLGALT2, COMMD10, CORO1C, CPT1A, CRADD, CRB1, CREB5, CREM, CSPG5, CST3, CSTPP1, CTBP2, CTNNA3, CUEDC1, CXXC5, CYBRD1, CYYR1, D2HGDH, DACH1, DAPK2, DBI, DCLK2, DDR1, DDX11, DDX17, DECR1, DENND1A, DENND2A, DENND2B, DENND5A, DERA, DGKB, DGKH, DHRSX, DISC1, DLG1, DLL1, DLL3, DOCK1, DOCK10, DPF3, DPH6, DPP6, DPY19L3, DSEL, DST, DTNA, DUSP10, DUSP16, DYNC1LI2, DYNC2H1, DZIP1, ECE1, ECHDC2, EEF1D, EFHD2, EGFR, EGR1, EIF3B, EIF4G3, ELF1, ELP4, EMID1, ENKUR, ENOSF1, EPM2A, EPN2, ERBIN, ESRRG, ETV1, ETV5, ETV6, EVA1C, EVC, EVC2, EVI5, EYA2, FABP5, FAM110B, FAM120A, FAM13A, FAM181B, FAXDC2, FBXL7, FERMT1, FGFR3, FHIT, FKBP10, FMNL3, FNDC3B, FOXK1, FOXN2, FOXO1, FOXP1, FSTL4, FTCDNL1, FUS, FYCO1, FYN, G3BP1, GAB1, GABBR1, GALNT10, GALNT13, GAS1, GATM, GBE1, GINS3, GLCCI1, GLDC, GLI2, GLI3, GNG12, GNG7, GOLIM4, GPBP1, GPBP1L1, GPC5, GPC6, GPCPD1, GPM6B, GPR156, GPR37L1, GPRC5B, GPSM2, GRAMD2B, GREB1, GRID2, GRIK1, GRIK4, GSG1L, GULP1, H2AC6, HEG1, HELLS, HEPACAM, HES6, HHIP, HIBCH, HIP1, HIP1R, HIPK2, HMGB1, HOPX, HS2ST1, HS6ST2, HSPA1A, HSPH1, HTRA1, IGDCC4, IGF2R, IGFBP5, IGSF11, IGSF9B, IKZF2, ILDR2, IMMP2L, INPPL1, IQCK, IRF2, ITGA2, ITGA7, ITGB8, IVD, JAG1, JAM2, JAM3, JARID2, KANK1, KAT2B, KCND2, KCND3, KCNIP1, KCTD8, KDM3A, KDM6A, KIAA1958, KIF13A, KIF26B, KIRREL3, KIZ, KLF12, KLHL13, KLHL4, KMT2C, LAPTM4B, LDLRAD3, LIFR, LIMA1, LIMD1, LMF1, LPCAT1, LPP, LRBA, LRIG1, LRIG3, LRP1, LRP1B, LRP2BP, LRP4, LRP5, LRRN1, LRRTM3, LTBP1, LTBP3, LUZP2, MAGI1, MAML2, MAP2K5, MAP3K1, MAPK1IP1L, MAST4, MBNL1, MBNL2, MCC, MED12L, MED13, MEGF10, MEGF11, MEIS1, MEIS2, MEST, METRN, METTL15, METTL8, MFF, MFGE8, MGMT, MKLN1, MLC1, MLLT10, MLLT6, MMD2, MMS22L, MOV10, MOXD1, MRC2, MSI1, MSI2, MT-ND3, MTA3, MTHFD1L, MTHFD2L, MTSS2, MYO10, MYO1E, MYO5C, MYO6, NAA16, NAA38, NAALADL2, NADK2, NAP1L4, NASP, NAV2, NBPF14, NBPF19, NCKAP5, NCOR2, NDRG2, NEDD4, NEK6, NEK7, NES, NFATC3, NFE2L2, NFIA, NFIX, NIM1K, NIN, NIPSNAP2, NKAIN3, NKAIN4, NKD1, NLGN1, NLGN4X, NMNAT3, NOTCH1, NOTCH2, NOVA1, NPAS3, NR3C2, NSMCE2, NSRP1, NTNG1, OGFRL1, OLIG1, OLIG2, OSBPL1A, OTUD7B, P4HA1, PALLD, PALS1, PARD3, PARD3B, PARP14, PARP4, PAWR, PAX6, PCCA, PCCB, PCDH15, PCDH17, PDCD4, PDE3A, PDE4B, PDGFD, PDLIM3, PDLIM5, PEAK1, PELI2, PGM1, PHF21A, PHLPP1, PHYHIPL, PIK3CB, PIK3R1, PITPNC1, PLCE1, PLCG1, PLCG2, PLEKHA2, PLEKHG1, PLOD2, PLPP3, PLSCR4, PLXNC1, PMP2, PON2, POU3F2, PPA2, PPARA, PPARGC1A, PPP1R9A, PPP2R5A, PRAG1, PRDM16, PRELID2, PREX1, PRKD1, PRKD3, PRKN, PRR5L, PRTFDC1, PRTG, PSD2, PSD3, PSME4, PTAR1, PTCH1, PTGES3, PTN, PTPN13, PTPN14, PTPRG, PTPRM, PTPRZ1, QKI, RAB31, RAD51B, RAMP1, RBMS2, RBMX, RCL1, REEP3, REST, REV3L, RFTN1, RFTN2, RFX2, RFX4, RGMA, RGS20, RGS7, RHBDL3, RHOBTB3, RHOJ, RILPL1, RNASEH2B, RNF157, RNF180, RNF216, ROR1, RORA, RORB, RPA1, RPN2, RREB1, SALL3, SAMD4A, SASH1, SCAF11, SCD5, SCRN1, SDC3, SEL1L3, SEMA5A, SEMA5B, SENP6, SERINC5, SERPINE2, SESN3, SETD5, SEZ6L, SFRP1, SFXN5, SH3D19, SH3KBP1, SH3PXD2B, SH3RF1, SHC3, SHROOM3, SIK3, SIPA1L1, SLC16A9, SLC1A2, SLC1A3, SLC22A15, SLC24A3, SLC25A13, SLC25A37, SLC25A43, SLC35F1, SLC6A11, SLC6A8, SLC7A11, SLC9A9, SLCO1C1, SLF2, SMAD1, SMAD3, SMAD9, SMARCC1, SMOC1, SNCAIP, SNTB1, SORCS2, SOX13, SOX2, SOX6, SOX8, SOX9, SP110, SPATA6, SPECC1, SPIDR, SPON1, SPRED1, SPRED2, SPRY2, SREBF2, SRI, SRRM2, SS18, STAG2, STARD13, STAT3, STIM2, STK17A, STK3, STK33, STK39, STON2, STX8, STXBP3, SUCLG2, SUGCT, SUMF1, SWAP70, SYNE2, SYT17, TACC2, TANC1, TAOK3, TBC1D1, TBL1X, TCF12, TCF7L1, TCF7L2, TDRD3, TEAD1, TFCP2, TFDP2, TFRC, TGFB2, THADA, TJP1, TLK1, TLK2, TMEM117, TMEM131, TMEM132B, TMEM132C, TMEM132D, TMEM63A, TMTC2, TNC, TNK2, TNS1, TP53, TRIB2, TRIM9, TRIO, TRPS1, TSPAN3, TTC23, TTYH1, TYRO3, UBE2E1, UBE2G2, UHRF1, UNK, UPF3A, USP40, UST, UTRN, VAV3, VEGFA, VGLL4, VIPR2, VPS37B, VWA8, WASF2, WHRN, WIPF1, WSB1, WSCD1, WWC2, WWOX, XPO1, XRRA1, XYLT1, YAP1, ZBTB20, ZC3H12C, ZCCHC24, ZDHHC21, ZEB1, ZFAND6, ZFHX4, ZFP36L1, ZFP36L2, ZFPM2, ZFYVE16, ZHX2, ZHX3, ZMAT1, ZMAT3, ZMIZ1, ZNF423, ZNF438, ZNF518A, ZNF521, ZNF827, ZNG1E, ZNRF3, ZSCAN5A
Column: 41467_2022_34975_MOESM4_ESM.xlsx-Supplementary_Data_7-Unnamed_8
Caption: resolve cell type diversity during human prenatal gliogenesis, we generated a snRNA-seq dataset from **1**  Supplementary Data 1-11

Paper: PMC9744747 (part 5 of 6)
